Source: Rummagene, which extracts columns of genes from supplementary tables. Genes are given as human symbols even where the study used another organism, and not in the table's order.

Genes (17): RB1, NCOA2, MITF, MARK1, AKAP9, TSC2, NUP214, CSMD3, EZH2, KMT2D, POU5F1, ERBB2, ERBB4, USP9X, FLT1, KIT, UBR5
Column: 12957_2024_Article_3347.nxml-Table_1-Unnamed_0

Genes (6): PIM1, CDK12, PGAP3, ERBB2, DAXX, RARA
Column: 12957_2024_3347_MOESM2_ESM.docx-0-

Paper: PMC10882841
